Paper: PMC10251612
Source: Rummagene, which extracts columns of genes from supplementary tables. Genes are given as human symbols even where the study used another organism, and not in the table's order.

Column: 13293_2023_521_MOESM1_ESM.xlsx-Table_S1-Unnamed_3
Caption: previous study [5] and 60 from different GWAS databases and published articles (Additional file **1**)  Additional file 1. Supplementary Tables
Genes (60): GP2 KHDRBS3 ARC UBE2Q2 CTRB2 ADD1 HNF1A DEFB1 OBP2B DKK3 IGF2 SLC2A2 TAS1R2 ADRB3 KCNQ1 TM2D3 CD82 CACNA1H SLC16A11 CALCOCO1 USP44 PPP1R3A MPDZ KDR RETN EMX2 CAPN10 COL1A2 WFS1 GIPR CPED1 HMG20A KIF9 SLC67A1 ZNF664 IRS2 FABP2 RAB11FIP4 TCF7L2 CDKN1C PTPRD ABCA1 APOA2 CDKN2A IL6 HMGA2 LTA ADRB2 LEPR IRS1 ENPP1 ACE SLC30A8 LIPC IGF2BP2 CRP NOS3 ADGRB1 PALD1 INS

Column: 13293_2023_521_MOESM1_ESM.xlsx-Table_S2-Unnamed_1
Caption: previous study [5] and 60 from different GWAS databases and published articles (Additional file **1**)  Additional file 1. Supplementary Tables
Genes (21): CAPN10 TCF7L2 IL6 SLC30A8 INS CACNA1H INS-IGF2 PPP1R3A IGF2BP2 SLC16A11 WFS1 CPED1 NOS3 KHDRBS3 HNF1A PTPRD KCNQ1 FABP2 IRS1 HMG20A SLC67A1

Column: 13293_2023_Article_521.nxml--Locus_SNP
Genes (23): CDKN2A CPED1 SLC16A11 KHDRBS3 TCF7L2 IRS1 FABP2 HMG20A NOS3 WFS1 PTPRD INS CAPN10 INS-IGF2 CACNA1H KCNQ1 HNF1A CDKN1C PPP1R3A IGF2BP2 SLC30A8 IL6 SLC67A1
